Source: Rummagene, which extracts columns of genes from supplementary tables. Genes are given as human symbols even where the study used another organism, and not in the table's order.

Genes (5): CD163 CD80 GAPDH IL10 TNF
Column: CNS-28-1326-s001.docx-0-Gene
Caption: used for the normalization. The primers used in this study are presented in Table **S2**  Table S2 Primers used for qPCR analyses in this study  Click here for additional data file

Paper: PMC9344088
